Source: Rummagene, which extracts columns of genes from supplementary tables. Genes are given as human symbols even where the study used another organism, and not in the table's order.

Genes (15): GRM1, HAL, HEMK2, HIF1AN, IQUB, MAPK8, NFKB2, OPTN, PELI1, PLXDC1, PSMB2, PXDN, RASSF10, TK1, ZNF837
Column: 41540_2019_90_MOESM4_ESM.xlsx-BRCA_GeneSets-Unnamed_776
Caption: of the data, the clusters of co-expression (subsequently referred to as modules, Supplemental Table **2**)  Supplemental Table 2

Genes (16): GRM3, HAND1, HIP1, IRS1, MAPK9, NAA15, NFKBIA, ORAI1, PERP, PLXDC2, PSMC3, PYGL, RBMS1, RNF8, TM4SF1, ZNF865
Column: 41540_2019_90_MOESM4_ESM.xlsx-BRCA_GeneSets-Unnamed_777
Caption: of the data, the clusters of co-expression (subsequently referred to as modules, Supplemental Table **2**)  Supplemental Table 2

Genes (15): GRM4, HAND2, HIVEP3, IRX2, MAPKAPK5, NAA25, NFKBIE, OSCAR, PFKP, POLR1H, PSMG1, PYGO1, RCAN1, RNF24, TMEM31
Column: 41540_2019_90_MOESM4_ESM.xlsx-BRCA_GeneSets-Unnamed_778
Caption: of the data, the clusters of co-expression (subsequently referred to as modules, Supplemental Table **2**)  Supplemental Table 2

Genes (13): GRM5, HAO1, IRX3, NAA35, OSM, PGAP1, PLXNA2, PSMG4, QPCT, RGMA, RNF25, TMEM38B, ZSCAN9
Column: 41540_2019_90_MOESM4_ESM.xlsx-BRCA_GeneSets-Unnamed_779
Caption: of the data, the clusters of co-expression (subsequently referred to as modules, Supplemental Table **2**)  Supplemental Table 2

Genes (15): GRM6, HAO2, HMG20B, IRX5, NAA50, NKG7, OTUD1, PGBD5, PLXNC1, PSRC1, RAB23, RGN, RNF113A, TMEM132A, ZSCAN16
Column: 41540_2019_90_MOESM4_ESM.xlsx-BRCA_GeneSets-Unnamed_780
Caption: of the data, the clusters of co-expression (subsequently referred to as modules, Supplemental Table **2**)  Supplemental Table 2

Genes (14): GRM7, HAP1, HMGCL, ISOC1, NACA, NLRC3, P2RX3, PGM1, PMEPA1, PTBP3, RAB31, RNF126, TMEM177, ZSCAN26
Column: 41540_2019_90_MOESM4_ESM.xlsx-BRCA_GeneSets-Unnamed_781
Caption: of the data, the clusters of co-expression (subsequently referred to as modules, Supplemental Table **2**)  Supplemental Table 2

Genes (13): HAPLN2, HMGCS2, ISYNA1, NACA2, NLRC4, PHEX, PMP22, PTPRF, RAB32, RGS2, RNF216, TMEM185B, ZXDC
Column: 41540_2019_90_MOESM4_ESM.xlsx-BRCA_GeneSets-Unnamed_782
Caption: of the data, the clusters of co-expression (subsequently referred to as modules, Supplemental Table **2**)  Supplemental Table 2

Genes (13): GSC2, ITIH6, MARS2, NAF1, NLRC5, P2RX7, PHGDH, PNMA6A, PTTG1, RAI14, RGS9, ROM1, TMEM237
Column: 41540_2019_90_MOESM4_ESM.xlsx-BRCA_GeneSets-Unnamed_783
Caption: of the data, the clusters of co-expression (subsequently referred to as modules, Supplemental Table **2**)  Supplemental Table 2

Genes (14): GSG1, HAS1, HMGN5, ITPK1, MAT2B, NAP1L1, NLRP1, P2RY6, PHLDA1, PODN, RAPGEF2, RGS20, RP9, TMPO
Column: 41540_2019_90_MOESM4_ESM.xlsx-BRCA_GeneSets-Unnamed_784
Caption: of the data, the clusters of co-expression (subsequently referred to as modules, Supplemental Table **2**)  Supplemental Table 2

Genes (13): GSK3A, HAUS5, HOGA1, ITPR2, MBD4, NLRP3, P2RY8, PI3, POSTN, PUM3, RARRES2, RHBDL2, RPA2
Column: 41540_2019_90_MOESM4_ESM.xlsx-BRCA_GeneSets-Unnamed_785
Caption: of the data, the clusters of co-expression (subsequently referred to as modules, Supplemental Table **2**)  Supplemental Table 2

Genes (14): HAVCR1, HOMEZ, ITPRIPL2, MBLAC2, NBPF3, NLRP7, P2RY10, PI15, PPEF1, PUS1, RASAL2, RHOV, RPL7L1, TNNT2
Column: 41540_2019_90_MOESM4_ESM.xlsx-BRCA_GeneSets-Unnamed_786
Caption: of the data, the clusters of co-expression (subsequently referred to as modules, Supplemental Table **2**)  Supplemental Table 2

Genes (14): GSTA1, HOXD1, IVD, MBOAT2, NCBP1, NLRP12, P2RY12, PIGR, PPFIA2, PXDNL, RASGRF2, RIMS3, RPL36, TONSL
Column: 41540_2019_90_MOESM4_ESM.xlsx-BRCA_GeneSets-Unnamed_787
Caption: of the data, the clusters of co-expression (subsequently referred to as modules, Supplemental Table **2**)  Supplemental Table 2

Genes (15): GSTA3, HBE1, HOXD4, IYD, MBTPS2, NCKAP1, NME8, P2RY13, PIK3C2G, PPFIBP1, QPCTL, RASL11B, RIPK4, RPL41, TOP2A
Column: 41540_2019_90_MOESM4_ESM.xlsx-BRCA_GeneSets-Unnamed_788
Caption: of the data, the clusters of co-expression (subsequently referred to as modules, Supplemental Table **2**)  Supplemental Table 2

Genes (14): GSTT4, HBQ1, IZUMO4, MCEE, NCOA1, NOD1, PACSIN1, PIM1, PPIC, QPRT, RASSF8, RNASE7, RPN1, TPI1
Column: 41540_2019_90_MOESM4_ESM.xlsx-BRCA_GeneSets-Unnamed_789
Caption: of the data, the clusters of co-expression (subsequently referred to as modules, Supplemental Table **2**)  Supplemental Table 2

Genes (14): GTPBP3, HOXD8, JAKMIP3, MCF2L2, NCOA4, NOD2, PADI4, PITPNM2, PRDM6, QSER1, RBFOX2, RND3, RPP21, TPX2
Column: 41540_2019_90_MOESM4_ESM.xlsx-BRCA_GeneSets-Unnamed_790
Caption: of the data, the clusters of co-expression (subsequently referred to as modules, Supplemental Table **2**)  Supplemental Table 2

Genes (14): GUCA1A, HCN4, JHY, MCFD2, NDFIP1, NOTUM, PAG1, PITPNM3, PRELP, QSOX2, RBMS2, RNF112, RPP25, TRAIP
Column: 41540_2019_90_MOESM4_ESM.xlsx-BRCA_GeneSets-Unnamed_791
Caption: of the data, the clusters of co-expression (subsequently referred to as modules, Supplemental Table **2**)  Supplemental Table 2

Genes (14): GUCA2A, HCRT, HPN, JUP, NDUFA12, NPC2, PALD1, PIWIL4, PRICKLE1, QTRT2, RBMS3, RNF144B, RPS6KA1, TRIM24
Column: 41540_2019_90_MOESM4_ESM.xlsx-BRCA_GeneSets-Unnamed_792
Caption: of the data, the clusters of co-expression (subsequently referred to as modules, Supplemental Table **2**)  Supplemental Table 2

Genes (15): GUCA2B, HCRTR2, HPX, KANSL3, MCMBP, NDUFAF1, NPL, PAQR8, PKP1, PRICKLE2, R3HDM1, RCN3, RNF145, RPS6KA4, TRIP13
Column: 41540_2019_90_MOESM4_ESM.xlsx-BRCA_GeneSets-Unnamed_793
Caption: of the data, the clusters of co-expression (subsequently referred to as modules, Supplemental Table **2**)  Supplemental Table 2

Genes (14): GUCY2C, HECW1, HS6ST3, KAT6B, NDUFAF2, NR1H3, PARP8, PLA2G4A, PRKAA1, RAB7A, RFLNA, RNF148, RPS8, TRMT6
Column: 41540_2019_90_MOESM4_ESM.xlsx-BRCA_GeneSets-Unnamed_794
Caption: of the data, the clusters of co-expression (subsequently referred to as modules, Supplemental Table **2**)  Supplemental Table 2

Genes (13): GUCY2F, HSBP1L1, KAZALD1, MCU, NDUFAF4, NR2E1, PARP15, PLAGL1, PRKAB2, RAB35, RFLNB, RNF149, TRMT61B
Column: 41540_2019_90_MOESM4_ESM.xlsx-BRCA_GeneSets-Unnamed_795
Caption: of the data, the clusters of co-expression (subsequently referred to as modules, Supplemental Table **2**)  Supplemental Table 2

Genes (13): GYPA, HSD11B1L, KBTBD3, MDH1, NDUFB3, NRROS, PARVG, PLCB4, PRKD1, RACGAP1, RNF150, RPS15, TROAP
Column: 41540_2019_90_MOESM4_ESM.xlsx-BRCA_GeneSets-Unnamed_796
Caption: of the data, the clusters of co-expression (subsequently referred to as modules, Supplemental Table **2**)  Supplemental Table 2

Genes (15): ARK2C, GYPE, HHIPL2, HSD17B8, KCNC1, NDUFC1, NRXN1, PASK, PLCE1, PRKG1, RAD1, RFTN2, RPUSD2, SAXO6, TSPYL5
Column: 41540_2019_90_MOESM4_ESM.xlsx-BRCA_GeneSets-Unnamed_797
Caption: of the data, the clusters of co-expression (subsequently referred to as modules, Supplemental Table **2**)  Supplemental Table 2

Genes (15): GYS2, HHLA1, HSFX2, KCND3, MED6, NDUFS1, NTNG2, PATL2, PLCH1, PRND, RAD18, RGS3, RNF175, RPUSD3, TTC27
Column: 41540_2019_90_MOESM4_ESM.xlsx-BRCA_GeneSets-Unnamed_798
Caption: of the data, the clusters of co-expression (subsequently referred to as modules, Supplemental Table **2**)  Supplemental Table 2

Genes (14): HAAO, HHLA2, HSPA2, KCNE4, MED7, NDUFS4, NTRK1, PAX5, PLD1, PROCR, RAD51, RGS4, RNF182, RRP1
Column: 41540_2019_90_MOESM4_ESM.xlsx-BRCA_GeneSets-Unnamed_799
Caption: of the data, the clusters of co-expression (subsequently referred to as modules, Supplemental Table **2**)  Supplemental Table 2

Genes (12): HIF3A, HSPB1, KCNF1, MED28, NECAB1, NUAK2, PRR5L, RAD51AP1, RGS16, RNF217, RRP12, TTC32
Column: 41540_2019_90_MOESM4_ESM.xlsx-BRCA_GeneSets-Unnamed_800
Caption: of the data, the clusters of co-expression (subsequently referred to as modules, Supplemental Table **2**)  Supplemental Table 2

Genes (14): HABP2, HSPB8, KCNJ3, MEMO1, NEO1, OLR1, PBX4, PLEKHF1, PRR16, RAD54L, RGS17, ROPN1, RRP36, TTF2
Column: 41540_2019_90_MOESM4_ESM.xlsx-BRCA_GeneSets-Unnamed_801
Caption: of the data, the clusters of co-expression (subsequently referred to as modules, Supplemental Table **2**)  Supplemental Table 2

Genes (13): H2BC13, HAL, KCNJ11, MESD, OPTN, PCED1B, PLEKHG1, PRRG3, RAN, RHOBTB1, RMP64, ROPN1B, TTK
Column: 41540_2019_90_MOESM4_ESM.xlsx-BRCA_GeneSets-Unnamed_802
Caption: of the data, the clusters of co-expression (subsequently referred to as modules, Supplemental Table **2**)  Supplemental Table 2

Genes (14): HAND1, HTT, KCNK6, METAP1, NEXMIF, ORAI1, PDCD1, PLEKHG4B, PRRX1, RANBP1, RIN2, ROR1, RSPH14, TTL
Column: 41540_2019_90_MOESM4_ESM.xlsx-BRCA_GeneSets-Unnamed_803
Caption: of the data, the clusters of co-expression (subsequently referred to as modules, Supplemental Table **2**)  Supplemental Table 2

Genes (15): H3C6, HAND2, HUWE1, KCNK15, METAP2, NFE2L2, OSCAR, PDCD1LG2, PLEKHM3, PRRX2, RANBP17, RMDN2, RPA4, RTBDN, TTLL6
Column: 41540_2019_90_MOESM4_ESM.xlsx-BRCA_GeneSets-Unnamed_804
Caption: of the data, the clusters of co-expression (subsequently referred to as modules, Supplemental Table **2**)  Supplemental Table 2

Genes (11): H4C7, HAO1, HYI, KCNMA1, METTL5, OSM, PLIN2, PRSS23, RAVER2, RTL8A, TUBA1A
Column: 41540_2019_90_MOESM4_ESM.xlsx-BRCA_GeneSets-Unnamed_805
Caption: of the data, the clusters of co-expression (subsequently referred to as modules, Supplemental Table **2**)  Supplemental Table 2

Genes (15): H4C8, HAO2, ICA1L, KCNS3, METTL6, NFYB, OTUD1, PEPD, PLP1, PRTG, RBBP8NL, RNF128, RRAGC, RTL8C, TUBA1B
Column: 41540_2019_90_MOESM4_ESM.xlsx-BRCA_GeneSets-Unnamed_806
Caption: of the data, the clusters of co-expression (subsequently referred to as modules, Supplemental Table **2**)  Supplemental Table 2

Genes (15): HAP1, HMGA2, IDNK, KCTD6, METTL8, NGB, OTX2, PHACTR1, PLXNA1, PTGER1, RBL1, RNF144A, RRAGD, RUVBL2, TUBA1C
Column: 41540_2019_90_MOESM4_ESM.xlsx-BRCA_GeneSets-Unnamed_807
Caption: of the data, the clusters of co-expression (subsequently referred to as modules, Supplemental Table **2**)  Supplemental Table 2

Genes (14): HAPLN2, HMHB1, IDUA, KDM4B, METTL14, NGDN, P2RX3, PIK3AP1, PM20D2, PTGFRN, RBM15, RNF183, RRAS2, RWDD2B
Column: 41540_2019_90_MOESM4_ESM.xlsx-BRCA_GeneSets-Unnamed_808
Caption: of the data, the clusters of co-expression (subsequently referred to as modules, Supplemental Table **2**)  Supplemental Table 2

Genes (11): HNF1A, IER3, METTL15, NGRN, PIK3CD, PNLDC1, PTH1R, RBM17, RNF212, RSPO4, RXRB
Column: 41540_2019_90_MOESM4_ESM.xlsx-BRCA_GeneSets-Unnamed_809
Caption: of the data, the clusters of co-expression (subsequently referred to as modules, Supplemental Table **2**)  Supplemental Table 2

Genes (14): HAS1, HNF1B, IFITM10, KIAA0040, MFAP1, NHLRC2, P2RX7, PIK3CG, PNLIPRP3, PTH2R, RBM28, ROBO3, RSU1, TUBB3
Column: 41540_2019_90_MOESM4_ESM.xlsx-BRCA_GeneSets-Unnamed_810
Caption: of the data, the clusters of co-expression (subsequently referred to as modules, Supplemental Table **2**)  Supplemental Table 2

Genes (14): HAUS5, HNF4A, IFT22, KIAA0232, MFAP3, NIF3L1, P2RY6, PIK3IP1, PNMA8A, PTHLH, RBM38, ROR2, RYR1, S100A11
Column: 41540_2019_90_MOESM4_ESM.xlsx-BRCA_GeneSets-Unnamed_811
Caption: of the data, the clusters of co-expression (subsequently referred to as modules, Supplemental Table **2**)  Supplemental Table 2

Genes (14): HAVCR1, HOXA11, IFT46, MFF, NIN, P2RY8, PIK3R5, PNRC1, PTN, RCAN3, RORA, RYR2, SAE1, TXLNG
Column: 41540_2019_90_MOESM4_ESM.xlsx-BRCA_GeneSets-Unnamed_812
Caption: of the data, the clusters of co-expression (subsequently referred to as modules, Supplemental Table **2**)  Supplemental Table 2

Genes (13): HOXD11, IFT88, KIAA0753, MFN1, NIPA1, P2RY10, PILRA, PODXL, PTPDC1, RORB, RYR3, SAFB, TXN
Column: 41540_2019_90_MOESM4_ESM.xlsx-BRCA_GeneSets-Unnamed_813
Caption: of the data, the clusters of co-expression (subsequently referred to as modules, Supplemental Table **2**)  Supplemental Table 2

Genes (15): HBB, HOXD12, IFT122, KIAA0825, MFSD6, NIPSNAP3A, P2RY12, PIP4K2A, POU2F3, PTPN21, RCC2, RPS6KA2, S1PR5, SAMD1, TXNL4A
Column: 41540_2019_90_MOESM4_ESM.xlsx-BRCA_GeneSets-Unnamed_814
Caption: of the data, the clusters of co-expression (subsequently referred to as modules, Supplemental Table **2**)  Supplemental Table 2

Genes (14): HPCAL4, IGDCC3, KIAA1191, MFSD8, NKAP, P2RY13, PIPOX, POU3F2, PTPRD, RCCD1, RRAD, S100A1, SAMD4B, TXNRD1
Column: 41540_2019_90_MOESM4_ESM.xlsx-BRCA_GeneSets-Unnamed_815
Caption: of the data, the clusters of co-expression (subsequently referred to as modules, Supplemental Table **2**)  Supplemental Table 2

Genes (15): HBD, HPD, IGF1R, KIAA1210, NKIRAS1, PACSIN1, PITPNC1, POU4F1, PTPRG, RCL1, RRBP1, S100A2, SAYSD1, SLC67A2, TYMS
Column: 41540_2019_90_MOESM4_ESM.xlsx-BRCA_GeneSets-Unnamed_816
Caption: of the data, the clusters of co-expression (subsequently referred to as modules, Supplemental Table **2**)  Supplemental Table 2

Genes (13): CRACD, HBE1, HPSE2, IGFALS, NMD3, PADI4, PITX1, PTTG1IP, RDH12, RSPO1, S100A3, SBNO2, SLC71A1
Column: 41540_2019_90_MOESM4_ESM.xlsx-BRCA_GeneSets-Unnamed_817
Caption: of the data, the clusters of co-expression (subsequently referred to as modules, Supplemental Table **2**)  Supplemental Table 2

Genes (12): CRACDL, HBG2, IGFBP2, NNT, PAG1, PITX3, PPARGC1A, PURG, RECQL4, S100A7, SCAF1, UBAP2
Column: 41540_2019_90_MOESM4_ESM.xlsx-BRCA_GeneSets-Unnamed_818
Caption: of the data, the clusters of co-expression (subsequently referred to as modules, Supplemental Table **2**)  Supplemental Table 2

Genes (14): CFAP92, HBQ1, HRG, IGSF1, MGAT2, NOC3L, PALD1, PKD2L1, PPARGC1B, PXDN, REEP4, RUNX1T1, S100A7A, UBE2C
Column: 41540_2019_90_MOESM4_ESM.xlsx-BRCA_GeneSets-Unnamed_819
Caption: of the data, the clusters of co-expression (subsequently referred to as modules, Supplemental Table **2**)  Supplemental Table 2

Genes (12): ELAPOR1, HRH2, IGSF21, NOL8, PAQR8, PKD2L2, PPFIBP2, PYGL, RFC2, RUNX2, S100A8, UBE2NL
Column: 41540_2019_90_MOESM4_ESM.xlsx-BRCA_GeneSets-Unnamed_820
Caption: of the data, the clusters of co-expression (subsequently referred to as modules, Supplemental Table **2**)  Supplemental Table 2

Genes (15): ELAPOR2, HCN4, HRH3, IL6ST, MGST1, NONO, PARP8, PKHD1L1, PPL, PYGO1, RFC3, RUSC2, S100A9, SCRT1, UBE2S
Column: 41540_2019_90_MOESM4_ESM.xlsx-BRCA_GeneSets-Unnamed_821
Caption: of the data, the clusters of co-expression (subsequently referred to as modules, Supplemental Table **2**)  Supplemental Table 2

Genes (14): HCRT, HRH4, IL20, KIAA1328, MICU1, NPM1, PARP15, PLA1A, PPM1F, QPCT, S100A13, SALL1, SDF4, UBE2T
Column: 41540_2019_90_MOESM4_ESM.xlsx-BRCA_GeneSets-Unnamed_822
Caption: of the data, the clusters of co-expression (subsequently referred to as modules, Supplemental Table **2**)  Supplemental Table 2

Genes (12): HCRTR2, HS1BP3, MID2, NPTN, PARVG, PLA2G2D, PPM1L, RAB20, S100B, SALL4, SEC13, UBE3C
Column: 41540_2019_90_MOESM4_ESM.xlsx-BRCA_GeneSets-Unnamed_823
Caption: of the data, the clusters of co-expression (subsequently referred to as modules, Supplemental Table **2**)  Supplemental Table 2

Genes (14): HECW1, HS3ST5, ING5, KIF5C, MIER1, NR2C1, PASK, PLA2G7, PPP1R14A, RAB23, SAA4, SAMD4A, SEC61A1, UBQLN1
Column: 41540_2019_90_MOESM4_ESM.xlsx-BRCA_GeneSets-Unnamed_824
Caption: of the data, the clusters of co-expression (subsequently referred to as modules, Supplemental Table **2**)  Supplemental Table 2

Genes (13): HSD3B1, INPP4B, KIF9, MIER3, NR2C2, PATL2, PLAC8, PPP1R14C, RAB31, RHNO1, SACS, SELENON, UGGT1
Column: 41540_2019_90_MOESM4_ESM.xlsx-BRCA_GeneSets-Unnamed_825
Caption: of the data, the clusters of co-expression (subsequently referred to as modules, Supplemental Table **2**)  Supplemental Table 2

Genes (14): HSD3B2, INPP5J, KIF12, MIGA1, NRAS, PAX5, PLAG1, PPP2R3A, RAB32, RIBC2, SATB1, SATB2, SELENOW, UHRF1
Column: 41540_2019_90_MOESM4_ESM.xlsx-BRCA_GeneSets-Unnamed_826
Caption: of the data, the clusters of co-expression (subsequently referred to as modules, Supplemental Table **2**)  Supplemental Table 2

Genes (13): HHIPL2, HSD17B3, INSM1, KIF16B, MINDY3, NRSN1, RAI14, RIMKLA, SAV1, SBK1, SERTAD1, SLC66A2, UNG
Column: 41540_2019_90_MOESM4_ESM.xlsx-BRCA_GeneSets-Unnamed_827
Caption: of the data, the clusters of co-expression (subsequently referred to as modules, Supplemental Table **2**)  Supplemental Table 2

Genes (12): HHLA1, HSF2BP, INTU, KIF27, MINPP1, NSA2, PBX4, RAPGEF2, RIPPLY3, SBF2, SCARA3, UPF2
Column: 41540_2019_90_MOESM4_ESM.xlsx-BRCA_GeneSets-Unnamed_828
Caption: of the data, the clusters of co-expression (subsequently referred to as modules, Supplemental Table **2**)  Supplemental Table 2

Genes (14): HHLA2, HSPA12A, IP6K1, KISS1R, NSMCE3, PCED1B, PLCG2, PRAME, RARRES2, RITA1, SCARF2, SCEL, SETD5, URB1
Column: 41540_2019_90_MOESM4_ESM.xlsx-BRCA_GeneSets-Unnamed_829
Caption: of the data, the clusters of co-expression (subsequently referred to as modules, Supplemental Table **2**)  Supplemental Table 2

Genes (13): ATP5MK, HIF3A, HSPB3, IP6K2, KLHDC7A, NSMCE4A, PDCD1, PLCL2, PRDM13, RASAL2, RMI1, SCG2, SF3A2
Column: 41540_2019_90_MOESM4_ESM.xlsx-BRCA_GeneSets-Unnamed_830
Caption: of the data, the clusters of co-expression (subsequently referred to as modules, Supplemental Table **2**)  Supplemental Table 2

Genes (11): HTN1, IPPK, KLHDC9, NSUN3, PDCD1LG2, RASGRF2, RMI2, SCG5, SCPEP1, SF3A3, USP5
Column: 41540_2019_90_MOESM4_ESM.xlsx-BRCA_GeneSets-Unnamed_831
Caption: of the data, the clusters of co-expression (subsequently referred to as modules, Supplemental Table **2**)  Supplemental Table 2

Genes (12): DRC10, H2BC13, HTN3, KLHL26, NUCB2, PLD3, PRIMA1, RASL11B, RNASEH1, SCRG1, SFXN4, USP6NL
Column: 41540_2019_90_MOESM4_ESM.xlsx-BRCA_GeneSets-Unnamed_832
Caption: of the data, the clusters of co-expression (subsequently referred to as modules, Supplemental Table **2**)  Supplemental Table 2

Genes (13): HTR1A, IQCH, KLHL41, NUDCD2, PEPD, PLD4, PRKCA, RASSF8, RNASEH2A, SDC1, SDK2, SGPL1, USP13
Column: 41540_2019_90_MOESM4_ESM.xlsx-BRCA_GeneSets-Unnamed_833
Caption: of the data, the clusters of co-expression (subsequently referred to as modules, Supplemental Table **2**)  Supplemental Table 2

Genes (12): H3C6, HTR1B, IQCK, KLHL42, NUDT9, PGC, PLEK, PRKD3, SDC2, SEC14L4, SGTA, USP26
Column: 41540_2019_90_MOESM4_ESM.xlsx-BRCA_GeneSets-Unnamed_834
Caption: of the data, the clusters of co-expression (subsequently referred to as modules, Supplemental Table **2**)  Supplemental Table 2

Genes (15): H4C7, HTR1D, IQGAP2, KRT8, MKRN2, NUP35, PHACTR1, PLEKHA2, PRKX, RBFOX2, RNF138, SEC23A, SERPINB5, SH2D3A, USP37
Column: 41540_2019_90_MOESM4_ESM.xlsx-BRCA_GeneSets-Unnamed_835
Caption: of the data, the clusters of co-expression (subsequently referred to as modules, Supplemental Table **2**)  Supplemental Table 2

Genes (12): H4C8, HTR1E, IQUB, MLF1, NUP37, PIK3AP1, PLEKHO1, RBMS2, RNF152, SERPINB8, SH3GL1, USP39
Column: 41540_2019_90_MOESM4_ESM.xlsx-BRCA_GeneSets-Unnamed_836
Caption: of the data, the clusters of co-expression (subsequently referred to as modules, Supplemental Table **2**)  Supplemental Table 2

Genes (14): HMGA2, HTR1F, IRS1, KRT18, MLH1, NUP160, PIK3CD, PLEKHO2, RBMS3, RNF168, SELENOM, SERPINE2, SHKBP1, VRK1
Column: 41540_2019_90_MOESM4_ESM.xlsx-BRCA_GeneSets-Unnamed_837
Caption: of the data, the clusters of co-expression (subsequently referred to as modules, Supplemental Table **2**)  Supplemental Table 2

Genes (15): HMGCLL1, HTR2A, IRX2, KRT19, MMAA, NXPE3, PIK3CG, PLTP, PRNP, RCBTB2, RNF220, SEMA3D, SESN3, SIPA1L3, WDCP
Column: 41540_2019_90_MOESM4_ESM.xlsx-BRCA_GeneSets-Unnamed_838
Caption: of the data, the clusters of co-expression (subsequently referred to as modules, Supplemental Table **2**)  Supplemental Table 2

Genes (14): HMHB1, HTR2C, IRX3, MMADHC, NXT2, PIK3IP1, PMCH, PROK2, RCN1, RNFT2, SEMA5A, SFRP1, SIRT2, WDHD1
Column: 41540_2019_90_MOESM4_ESM.xlsx-BRCA_GeneSets-Unnamed_839
Caption: of the data, the clusters of co-expression (subsequently referred to as modules, Supplemental Table **2**)  Supplemental Table 2

Genes (15): HNF1A, HTR3A, IRX5, KSR2, MOB1A, OCLN, PIK3R5, PML, PROM1, RCN3, RPL39L, SEMA6B, SGCB, SIRT5, WDR4
Column: 41540_2019_90_MOESM4_ESM.xlsx-BRCA_GeneSets-Unnamed_840
Caption: of the data, the clusters of co-expression (subsequently referred to as modules, Supplemental Table **2**)  Supplemental Table 2

Genes (13): HNF1B, HTR3B, ISOC1, L3MBTL1, MOB1B, ODF2L, PILRA, POLH, RFLNA, RPP38, SGMS2, SIX5, WDR37
Column: 41540_2019_90_MOESM4_ESM.xlsx-BRCA_GeneSets-Unnamed_841
Caption: of the data, the clusters of co-expression (subsequently referred to as modules, Supplemental Table **2**)  Supplemental Table 2

Genes (12): HNF4A, HTR4, ISYNA1, LARGE1, OLA1, PIP4K2A, POMC, PRR18, RFLNB, RPP40, SH3RF2, SKIC2
Column: 41540_2019_90_MOESM4_ESM.xlsx-BRCA_GeneSets-Unnamed_842
Caption: of the data, the clusters of co-expression (subsequently referred to as modules, Supplemental Table **2**)  Supplemental Table 2

Genes (12): HOXA11, HTR5A, ITIH6, MOCS2, OMA1, PIPOX, POU2F2, PRRG1, RRM1, SH3TC2, SLC1A5, WDR62
Column: 41540_2019_90_MOESM4_ESM.xlsx-BRCA_GeneSets-Unnamed_843
Caption: of the data, the clusters of co-expression (subsequently referred to as modules, Supplemental Table **2**)  Supplemental Table 2

Genes (14): HOXD11, HTR6, ITPK1, LCA5L, MORC3, PITPNC1, PPM1N, PRSS12, RFTN2, RRM2, SERPINB7, SH3YL1, SLC5A11, WDR76
Column: 41540_2019_90_MOESM4_ESM.xlsx-BRCA_GeneSets-Unnamed_844
Caption: of the data, the clusters of co-expression (subsequently referred to as modules, Supplemental Table **2**)  Supplemental Table 2

Genes (15): HOXD12, HUNK, ITPR2, LCN12, MORC4, OPA3, PITX1, PPP1R16B, PRSS27, RGCC, RRP1B, SERPINF1, SHC4, SLC6A3, WDR77
Column: 41540_2019_90_MOESM4_ESM.xlsx-BRCA_GeneSets-Unnamed_845
Caption: of the data, the clusters of co-expression (subsequently referred to as modules, Supplemental Table **2**)  Supplemental Table 2

Genes (14): HPCAL4, HYDIN, ITPRIPL2, LDLRAD4, MORF4L1, ORC2, PITX3, PPP1R18, PRTFDC1, RGS3, RTKN, SERPING1, SLC6A8, WEE1
Column: 41540_2019_90_MOESM4_ESM.xlsx-BRCA_GeneSets-Unnamed_846
Caption: of the data, the clusters of co-expression (subsequently referred to as modules, Supplemental Table **2**)  Supplemental Table 2

Genes (11): H2AP, HPD, IVD, LETM1, ORC4, PKD2L1, PRUNE2, RGS4, RTKN2, SERPINH1, SIM1
Column: 41540_2019_90_MOESM4_ESM.xlsx-BRCA_GeneSets-Unnamed_847
Caption: of the data, the clusters of co-expression (subsequently referred to as modules, Supplemental Table **2**)  Supplemental Table 2

Genes (14): HPSE2, IAPP, IYD, LETM2, ORMDL1, PKD2L2, PSAT1, RGS16, RTN4R, SFRP2, SIRPA, SLC66A3, SLC6A17, XK
Column: 41540_2019_90_MOESM4_ESM.xlsx-BRCA_GeneSets-Unnamed_848
Caption: of the data, the clusters of co-expression (subsequently referred to as modules, Supplemental Table **2**)  Supplemental Table 2

Genes (13): IZUMO4, LFNG, MOSPD1, OSBPL8, PKHD1L1, PRAM1, PSTPIP2, RGS17, RUVBL1, SFRP4, SIX3, SLC9A1, YRDC
Column: 41540_2019_90_MOESM4_ESM.xlsx-BRCA_GeneSets-Unnamed_849
Caption: of the data, the clusters of co-expression (subsequently referred to as modules, Supplemental Table **2**)  Supplemental Table 2

Genes (14): HRG, IFNA4, JAKMIP3, LIAS, MPI, OSBPL9, PLA1A, PRB3, PTCH1, RHOBTB1, SAAL1, SFXN3, SLC10A3, YWHAG
Column: 41540_2019_90_MOESM4_ESM.xlsx-BRCA_GeneSets-Unnamed_850
Caption: of the data, the clusters of co-expression (subsequently referred to as modules, Supplemental Table **2**)  Supplemental Table 2

Genes (15): HRH2, IFNA5, JHY, LIMCH1, MRPL1, OSBPL11, PLA2G2D, PRDM1, PTCHD1, RIN2, SAC3D1, SGCD, SKIDA1, SLC12A8, YWHAQ
Column: 41540_2019_90_MOESM4_ESM.xlsx-BRCA_GeneSets-Unnamed_851
Caption: of the data, the clusters of co-expression (subsequently referred to as modules, Supplemental Table **2**)  Supplemental Table 2

Genes (14): HRH3, IFNA6, JUP, LIN7A, MRPL3, OSGEPL1, PLA2G4C, PRDM8, PTGS2, RIPOR3, SAP30, SGIP1, SLAIN1, SLC25A23
Column: 41540_2019_90_MOESM4_ESM.xlsx-BRCA_GeneSets-Unnamed_852
Caption: of the data, the clusters of co-expression (subsequently referred to as modules, Supplemental Table **2**)  Supplemental Table 2

Genes (14): HRH4, IFNA7, KANSL3, MRPL19, OSTC, PLA2G7, PRF1, PTK7, RMDN2, SAP130, SH3BGRL2, SLC27A5, SLC2A3, ZDHHC13
Column: 41540_2019_90_MOESM4_ESM.xlsx-BRCA_GeneSets-Unnamed_853
Caption: of the data, the clusters of co-expression (subsequently referred to as modules, Supplemental Table **2**)  Supplemental Table 2

Genes (10): HS1BP3, IFNA8, KAT6B, MRPL30, OXSM, PLAC8, PRKCB, PTPN14, SLC29A1, SLC2A12
Column: 41540_2019_90_MOESM4_ESM.xlsx-BRCA_GeneSets-Unnamed_854
Caption: of the data, the clusters of co-expression (subsequently referred to as modules, Supplemental Table **2**)  Supplemental Table 2

Genes (14): HS3ST5, IFNA10, KAZALD1, MRPL33, P4HA1, PLAG1, PRKCQ, PTPN20, RNF128, SAPCD2, SH3PXD2B, SLC2A14, SLC35A2, ZGRF1
Column: 41540_2019_90_MOESM4_ESM.xlsx-BRCA_GeneSets-Unnamed_855
Caption: of the data, the clusters of co-expression (subsequently referred to as modules, Supplemental Table **2**)  Supplemental Table 2

Genes (12): HSD3B1, IFNA13, KBTBD3, MRPL35, PAIP2, PTPRK, RNF144A, SARS2, SH3RF3, SLC35C1, SLC4A11, ZIC2
Column: 41540_2019_90_MOESM4_ESM.xlsx-BRCA_GeneSets-Unnamed_856
Caption: of the data, the clusters of co-expression (subsequently referred to as modules, Supplemental Table **2**)  Supplemental Table 2

Genes (13): HSD3B2, IFNA14, KCNC1, MRPL39, PANK3, PRKD2, PTPRZ1, RNF157, SASS6, SHF, SLC39A3, SLC5A1, ZNF32
Column: 41540_2019_90_MOESM4_ESM.xlsx-BRCA_GeneSets-Unnamed_857
Caption: of the data, the clusters of co-expression (subsequently referred to as modules, Supplemental Table **2**)  Supplemental Table 2

Genes (14): HSD17B3, IFNA16, KCND3, MRPL42, PAPOLG, PLCG2, PSAP, PTX3, RNF183, SBSN, SHISA2, SLC39A7, SLC5A6, ZBTB35
Column: 41540_2019_90_MOESM4_ESM.xlsx-BRCA_GeneSets-Unnamed_858
Caption: of the data, the clusters of co-expression (subsequently referred to as modules, Supplemental Table **2**)  Supplemental Table 2

Genes (13): HSF2BP, IFNA17, KCNE4, MRPL44, PLCL2, PSMB8, PXDC1, RNF212, SCG3, SHISA6, SLC44A2, SLC6A14, ZNF239
Column: 41540_2019_90_MOESM4_ESM.xlsx-BRCA_GeneSets-Unnamed_859
Caption: of the data, the clusters of co-expression (subsequently referred to as modules, Supplemental Table **2**)  Supplemental Table 2

Genes (12): HSPA12A, IFNA21, KCNF1, PARP11, PSMB9, QKI, ROBO3, SCLT1, SHISAL1, SLC6A15, SMARCA4, ZNF275
Column: 41540_2019_90_MOESM4_ESM.xlsx-BRCA_GeneSets-Unnamed_860
Caption: of the data, the clusters of co-expression (subsequently referred to as modules, Supplemental Table **2**)  Supplemental Table 2

Genes (14): HSPB3, IFNB1, KCNJ3, MRPL47, PARP16, PLD3, PSMB10, RAB6B, ROCK2, SCMH1, SHOX2, SLC6A16, SMARCD1, ZNF367
Column: 41540_2019_90_MOESM4_ESM.xlsx-BRCA_GeneSets-Unnamed_861
Caption: of the data, the clusters of co-expression (subsequently referred to as modules, Supplemental Table **2**)  Supplemental Table 2

Genes (14): HTN1, IFNW1, KCNJ11, MRPL50, PAWR, PLD4, PSTPIP1, RAB7B, ROR2, SDHA, SKI, SLC9A2, SMG9, ZNF384
Column: 41540_2019_90_MOESM4_ESM.xlsx-BRCA_GeneSets-Unnamed_862
Caption: of the data, the clusters of co-expression (subsequently referred to as modules, Supplemental Table **2**)  Supplemental Table 2

Genes (12): HTN3, IGFBP1, KCNK6, PBDC1, PLEK, PTAFR, RAB9B, RORA, SEC61A2, SLC6A1, SLC9A6, ZNF473
Column: 41540_2019_90_MOESM4_ESM.xlsx-BRCA_GeneSets-Unnamed_863
Caption: of the data, the clusters of co-expression (subsequently referred to as modules, Supplemental Table **2**)  Supplemental Table 2

Genes (13): HTR1A, KCNK15, MRPS9, PCGF6, PLEKHA2, PTGDS, RAB29, RORB, SELENOI, SLC6A6, SLC9A7, SMPD2, ZNF485
Column: 41540_2019_90_MOESM4_ESM.xlsx-BRCA_GeneSets-Unnamed_864
Caption: of the data, the clusters of co-expression (subsequently referred to as modules, Supplemental Table **2**)  Supplemental Table 2

Genes (14): HTR1B, IGHMBP2, KCNMA1, MRPS10, PCNP, PLEKHO1, PTGER2, RAP2A, RPS6KA2, SEPHS1, SLC12A4, SLC9B2, SMURF1, ZNF518B
Column: 41540_2019_90_MOESM4_ESM.xlsx-BRCA_GeneSets-Unnamed_865
Caption: of the data, the clusters of co-expression (subsequently referred to as modules, Supplemental Table **2**)  Supplemental Table 2

Genes (12): HTR1D, IHH, KCNS3, MRPS11, PDCD10, PLEKHO2, PTGER4, RRAD, SLC12A1, SLC20A1, SMYD5, ZNF622
Column: 41540_2019_90_MOESM4_ESM.xlsx-BRCA_GeneSets-Unnamed_866
Caption: of the data, the clusters of co-expression (subsequently referred to as modules, Supplemental Table **2**)  Supplemental Table 2

Genes (14): HTR1E, IKZF2, KCTD6, MRPS16, PDCL, PLTP, PTGIR, RARRES1, RRBP1, SERBP1, SLC12A6, SLC24A2, SNCG, ZNF639
Column: 41540_2019_90_MOESM4_ESM.xlsx-BRCA_GeneSets-Unnamed_867
Caption: of the data, the clusters of co-expression (subsequently referred to as modules, Supplemental Table **2**)  Supplemental Table 2

Paper: PMC6459838 (part 12 of 35)
